Paper: PMC9910179
Gene lists read by software from the paper's tables and supplementary files (Rummagene). Names were converted to human gene symbols, whatever the organism studied; row order is not kept.

Column: fimmu-13-1093990.nxml--MMPs
Caption: in both promoting and inhibiting regulation of CAC development and progression, as shown in **Table 2**  The key matrix metalloproteinases (MMPs) in colitis associated cancerMMP-2MMP-3MMP-7MMP-9MMP-10MMP-11MMP-13
Genes (6): MMP10 MMP13 MMP2 MMP3 MMP7 MMP9

Column: Table_1.docx-0-Gene
Caption: Figure 3 . A list of all genes mentioned here could be found in **Table S1**  Click here for additional data file
Genes (27): ADAM10 ADAM17 IL10 IL22 IL6 KRAS MMP1 MMP10 MMP11 MMP12 MMP13 MMP14 MMP19 MMP2 MMP25 MMP3 MMP7 MMP8 MMP9 PTEN S100A8 TIMP1 TIMP2 TIMP3 TIMP4 TNF TXNIP
